Paper: PMC10034123
Source: Rummagene, which extracts columns of genes from supplementary tables. Genes are given as human symbols even where the study used another organism, and not in the table's order.

Column: fneur-14-1029370.nxml--Unnamed_0
Caption: genes in DEGs and the hub genes of the yellow module. As shown in **Table 1**  The information on seven key genesSNAP25GRIN2AGABRG2GABRA1GRIA1SLC17A6SYN1
Genes (7): GRIN2A GABRA1 SLC17A6 SYN1 SNAP25 GRIA1 GABRG2
